Paper: PMC10272139 (part 3 of 4)
Source: Rummagene, which extracts columns of genes from supplementary tables. Genes are given as human symbols even where the study used another organism, and not in the table's order.

Column: 41467_2023_39203_MOESM9_ESM.xlsx-ASD-related_and_risk-Unnamed_204
Caption: synaptosomal DEPs but not in total DEPs (Supplementary Fig. 12a-c; Supplementary Datasets 5 and **6**)  Supplementary Dataset 6
Genes (6): CHRM3, CTNNA3, HTR3A, NCS1, SLC3A2, STAU2

Column: 41467_2023_39203_MOESM9_ESM.xlsx-ASD-related_and_risk-Unnamed_205
Caption: synaptosomal DEPs but not in total DEPs (Supplementary Fig. 12a-c; Supplementary Datasets 5 and **6**)  Supplementary Dataset 6
Genes (6): CHRNB3, CUBN, HTR3C, KCNT1, SCARA3, STAC2

Column: 41467_2023_39203_MOESM9_ESM.xlsx-ASD-related_and_risk-Unnamed_206
Caption: synaptosomal DEPs but not in total DEPs (Supplementary Fig. 12a-c; Supplementary Datasets 5 and **6**)  Supplementary Dataset 6
Genes (6): CHST5, CYP27C1, DTNA, HYDIN, RAPGEF1, USP11

Column: 41467_2023_39203_MOESM9_ESM.xlsx-ASD-related_and_risk-Unnamed_207
Caption: synaptosomal DEPs but not in total DEPs (Supplementary Fig. 12a-c; Supplementary Datasets 5 and **6**)  Supplementary Dataset 6
Genes (6): ANO6, APBA1, CIB2, DDX3X, FRMPD4, ICA1

Column: 41467_2023_39203_MOESM9_ESM.xlsx-ASD-related_and_risk-Unnamed_208
Caption: synaptosomal DEPs but not in total DEPs (Supplementary Fig. 12a-c; Supplementary Datasets 5 and **6**)  Supplementary Dataset 6
Genes (6): CLASP1, DDX60, GLS2, HDAC1, IL1R2, SETX

Column: 41467_2023_39203_MOESM9_ESM.xlsx-ASD-related_and_risk-Unnamed_209
Caption: synaptosomal DEPs but not in total DEPs (Supplementary Fig. 12a-c; Supplementary Datasets 5 and **6**)  Supplementary Dataset 6
Genes (6): ABCA2, CLN8, DOCK5, IL1RAPL1, LRRC49, ZFHX3

Column: 41467_2023_39203_MOESM9_ESM.xlsx-ASD-related_and_risk-Unnamed_210
Caption: synaptosomal DEPs but not in total DEPs (Supplementary Fig. 12a-c; Supplementary Datasets 5 and **6**)  Supplementary Dataset 6
Genes (6): CLSTN2, DSG3, EFNA1, GBF1, IL1RAPL2, RRP12

Column: 41467_2023_39203_MOESM9_ESM.xlsx-ASD-related_and_risk-Unnamed_211
Caption: synaptosomal DEPs but not in total DEPs (Supplementary Fig. 12a-c; Supplementary Datasets 5 and **6**)  Supplementary Dataset 6
Genes (6): ARHGAP21, CLSTN3, ECE1, ILF2, PTH2R, TAF10

Column: 41467_2023_39203_MOESM9_ESM.xlsx-ASD-related_and_risk-Unnamed_212
Caption: synaptosomal DEPs but not in total DEPs (Supplementary Fig. 12a-c; Supplementary Datasets 5 and **6**)  Supplementary Dataset 6
Genes (6): CLTCL1, ECM2, INPP1, TPP1, TSPYL2, ZMIZ1

Column: 41467_2023_39203_MOESM9_ESM.xlsx-ASD-related_and_risk-Unnamed_213
Caption: synaptosomal DEPs but not in total DEPs (Supplementary Fig. 12a-c; Supplementary Datasets 5 and **6**)  Supplementary Dataset 6
Genes (6): CNGB3, EFCAB5, GIT1, GNA12, INTS6, MICAL2

Column: 41467_2023_39203_MOESM9_ESM.xlsx-ASD-related_and_risk-Unnamed_214
Caption: synaptosomal DEPs but not in total DEPs (Supplementary Fig. 12a-c; Supplementary Datasets 5 and **6**)  Supplementary Dataset 6
Genes (6): APOL3, CHRM1, CNR2, EIF2AK2, IRF2BPL, RAPGEFL1

Column: 41467_2023_39203_MOESM9_ESM.xlsx-ASD-related_and_risk-Unnamed_215
Caption: synaptosomal DEPs but not in total DEPs (Supplementary Fig. 12a-c; Supplementary Datasets 5 and **6**)  Supplementary Dataset 6
Genes (6): COL28A1, ELAVL2, ITGB3, MTMR4, PNMA6A, TIMP1

Column: 41467_2023_39203_MOESM9_ESM.xlsx-ASD-related_and_risk-Unnamed_216
Caption: synaptosomal DEPs but not in total DEPs (Supplementary Fig. 12a-c; Supplementary Datasets 5 and **6**)  Supplementary Dataset 6
Genes (6): CPT2, ETFB, JMJD1C, KALRN, RFXANK, TRIM37

Column: 41467_2023_39203_MOESM9_ESM.xlsx-ASD-related_and_risk-Unnamed_217
Caption: synaptosomal DEPs but not in total DEPs (Supplementary Fig. 12a-c; Supplementary Datasets 5 and **6**)  Supplementary Dataset 6
Genes (6): CAMTA2, CRHR2, FAM168B, KAT2B, MYH9, PNMA6A

Column: 41467_2023_39203_MOESM9_ESM.xlsx-ASD-related_and_risk-Unnamed_218
Caption: synaptosomal DEPs but not in total DEPs (Supplementary Fig. 12a-c; Supplementary Datasets 5 and **6**)  Supplementary Dataset 6
Genes (6): ABCA1, CSNK1D, KAT6A, MED13, NECAB3, ZBED11

Column: 41467_2023_39203_MOESM9_ESM.xlsx-ASD-related_and_risk-Unnamed_219
Caption: synaptosomal DEPs but not in total DEPs (Supplementary Fig. 12a-c; Supplementary Datasets 5 and **6**)  Supplementary Dataset 6
Genes (6): CSNK1E, FAM8A1, HDAC5, KATNAL2, RHOBTB3, RNF123

Column: 41467_2023_39203_MOESM9_ESM.xlsx-ASD-related_and_risk-Unnamed_220
Caption: synaptosomal DEPs but not in total DEPs (Supplementary Fig. 12a-c; Supplementary Datasets 5 and **6**)  Supplementary Dataset 6
Genes (6): ADPRHL1, ALDOC, CTNND2, FBXW11, KCNJ10, STK3

Column: 41467_2023_39203_MOESM9_ESM.xlsx-ASD-related_and_risk-Unnamed_221
Caption: synaptosomal DEPs but not in total DEPs (Supplementary Fig. 12a-c; Supplementary Datasets 5 and **6**)  Supplementary Dataset 6
Genes (6): CCNK, CUL3, DNAJC27, FCRL6, KCNMA1, PHF12

Column: 41467_2023_39203_MOESM9_ESM.xlsx-ASD-related_and_risk-Unnamed_222
Caption: synaptosomal DEPs but not in total DEPs (Supplementary Fig. 12a-c; Supplementary Datasets 5 and **6**)  Supplementary Dataset 6
Genes (6): CUL7, FER1L5, KCNQ2, MLIP, SOX2, TBC1D9

Column: 41467_2023_39203_MOESM9_ESM.xlsx-ASD-related_and_risk-Unnamed_223
Caption: synaptosomal DEPs but not in total DEPs (Supplementary Fig. 12a-c; Supplementary Datasets 5 and **6**)  Supplementary Dataset 6
Genes (6): ADCY1, CPE, CUX1, FLG, KCNQ3, SNAP23

Column: 41467_2023_39203_MOESM9_ESM.xlsx-ASD-related_and_risk-Unnamed_224
Caption: synaptosomal DEPs but not in total DEPs (Supplementary Fig. 12a-c; Supplementary Datasets 5 and **6**)  Supplementary Dataset 6
Genes (6): CLCN3, CX3CR1, FREM3, KCTD13, PIR, SRPRA

Column: 41467_2023_39203_MOESM9_ESM.xlsx-ASD-related_and_risk-Unnamed_225
Caption: synaptosomal DEPs but not in total DEPs (Supplementary Fig. 12a-c; Supplementary Datasets 5 and **6**)  Supplementary Dataset 6
Genes (6): CPNE3, CYLC2, FHL2, GALNT18, KDM4B, TRIM2

Column: 41467_2023_39203_MOESM9_ESM.xlsx-ASD-related_and_risk-Unnamed_226
Caption: synaptosomal DEPs but not in total DEPs (Supplementary Fig. 12a-c; Supplementary Datasets 5 and **6**)  Supplementary Dataset 6
Genes (6): DAB1, ERLEC1, GOLGA5, KDM5B, RAPGEF2, SP110

Column: 41467_2023_39203_MOESM9_ESM.xlsx-ASD-related_and_risk-Unnamed_227
Caption: synaptosomal DEPs but not in total DEPs (Supplementary Fig. 12a-c; Supplementary Datasets 5 and **6**)  Supplementary Dataset 6
Genes (6): DAGLA, GRAMD2A, KDM5C, PPARGC1A, SLC16A14, ZFP36L1

Column: 41467_2023_39203_MOESM9_ESM.xlsx-ASD-related_and_risk-Unnamed_228
Caption: synaptosomal DEPs but not in total DEPs (Supplementary Fig. 12a-c; Supplementary Datasets 5 and **6**)  Supplementary Dataset 6
Genes (6): B3GAT1, CADPS, DAPK1, HECTD1, ITGB5, KDM6B

Column: 41467_2023_39203_MOESM9_ESM.xlsx-ASD-related_and_risk-Unnamed_229
Caption: synaptosomal DEPs but not in total DEPs (Supplementary Fig. 12a-c; Supplementary Datasets 5 and **6**)  Supplementary Dataset 6
Genes (6): ATG2A, DAPP1, HAPLN4, HOXD1, KHDRBS2, PLAAT4

Column: 41467_2023_39203_MOESM9_ESM.xlsx-ASD-related_and_risk-Unnamed_230
Caption: synaptosomal DEPs but not in total DEPs (Supplementary Fig. 12a-c; Supplementary Datasets 5 and **6**)  Supplementary Dataset 6
Genes (6): DCTN5, GFAP, IFI30, KIAA1586, NRXN2, SUGP1

Column: 41467_2023_39203_MOESM9_ESM.xlsx-ASD-related_and_risk-Unnamed_231
Caption: synaptosomal DEPs but not in total DEPs (Supplementary Fig. 12a-c; Supplementary Datasets 5 and **6**)  Supplementary Dataset 6
Genes (6): ACTR1B, BGN, DCUN1D1, IFI44L, NEXMIF, TRIM3

Column: 41467_2023_39203_MOESM9_ESM.xlsx-ASD-related_and_risk-Unnamed_232
Caption: synaptosomal DEPs but not in total DEPs (Supplementary Fig. 12a-c; Supplementary Datasets 5 and **6**)  Supplementary Dataset 6
Genes (6): ARHGEF17, DDC, EMP1, IFNA10, KIRREL3, TRAPPC14

Column: 41467_2023_39203_MOESM9_ESM.xlsx-ASD-related_and_risk-Unnamed_233
Caption: synaptosomal DEPs but not in total DEPs (Supplementary Fig. 12a-c; Supplementary Datasets 5 and **6**)  Supplementary Dataset 6
Genes (6): APPL2, CDK5, DDX11, EIF4G2, IFT88, KMT2A

Column: 41467_2023_39203_MOESM9_ESM.xlsx-ASD-related_and_risk-Unnamed_234
Caption: synaptosomal DEPs but not in total DEPs (Supplementary Fig. 12a-c; Supplementary Datasets 5 and **6**)  Supplementary Dataset 6
Genes (6): DENR, HIPK3, IL17RA, KCNS2, KMT2C, TRAF3IP2

Column: 41467_2023_39203_MOESM9_ESM.xlsx-ASD-related_and_risk-Unnamed_235
Caption: synaptosomal DEPs but not in total DEPs (Supplementary Fig. 12a-c; Supplementary Datasets 5 and **6**)  Supplementary Dataset 6
Genes (6): CACNG2, DGKK, IL3, KMT2E, LY96, SLC1A2

Column: 41467_2023_39203_MOESM9_ESM.xlsx-ASD-related_and_risk-Unnamed_236
Caption: synaptosomal DEPs but not in total DEPs (Supplementary Fig. 12a-c; Supplementary Datasets 5 and **6**)  Supplementary Dataset 6
Genes (6): ADGRG1, DIP2A, JAKMIP1, KRR1, MADD, PCSK1

Column: 41467_2023_39203_MOESM9_ESM.xlsx-ASD-related_and_risk-Unnamed_237
Caption: synaptosomal DEPs but not in total DEPs (Supplementary Fig. 12a-c; Supplementary Datasets 5 and **6**)  Supplementary Dataset 6
Genes (6): DIP2C, KIAA0232, LAMA1, PITPNM1, SEMA4B, SLC38A1

Column: 41467_2023_39203_MOESM9_ESM.xlsx-ASD-related_and_risk-Unnamed_238
Caption: synaptosomal DEPs but not in total DEPs (Supplementary Fig. 12a-c; Supplementary Datasets 5 and **6**)  Supplementary Dataset 6
Genes (6): CDK5R2, CEP295, DLG1, LAMB1, LYN, NUP98

Column: 41467_2023_39203_MOESM9_ESM.xlsx-ASD-related_and_risk-Unnamed_239
Caption: synaptosomal DEPs but not in total DEPs (Supplementary Fig. 12a-c; Supplementary Datasets 5 and **6**)  Supplementary Dataset 6
Genes (6): DLGAP1, KIR2DL2, LEP, NUAK1, PTPN5, USP3

Column: 41467_2023_39203_MOESM9_ESM.xlsx-ASD-related_and_risk-Unnamed_240
Caption: synaptosomal DEPs but not in total DEPs (Supplementary Fig. 12a-c; Supplementary Datasets 5 and **6**)  Supplementary Dataset 6
Genes (6): ATP2B3, CAMKK2, DLGAP2, GATAD2A, KLB, LMX1B

Column: 41467_2023_39203_MOESM9_ESM.xlsx-ASD-related_and_risk-Unnamed_241
Caption: synaptosomal DEPs but not in total DEPs (Supplementary Fig. 12a-c; Supplementary Datasets 5 and **6**)  Supplementary Dataset 6
Genes (6): ATP5F1B, DLX1, FYN, KLHDC10, LRBA, YARS1

Column: 41467_2023_39203_MOESM9_ESM.xlsx-ASD-related_and_risk-Unnamed_242
Caption: synaptosomal DEPs but not in total DEPs (Supplementary Fig. 12a-c; Supplementary Datasets 5 and **6**)  Supplementary Dataset 6
Genes (6): CAMKV, CUX2, DLX2, GPT2, KMT2A, LRFN5

Column: 41467_2023_39203_MOESM9_ESM.xlsx-ASD-related_and_risk-Unnamed_243
Caption: synaptosomal DEPs but not in total DEPs (Supplementary Fig. 12a-c; Supplementary Datasets 5 and **6**)  Supplementary Dataset 6
Genes (6): CAND1, CIB1, DLX6, LARP4B, LRP2, TBC1D25

Column: 41467_2023_39203_MOESM9_ESM.xlsx-ASD-related_and_risk-Unnamed_244
Caption: synaptosomal DEPs but not in total DEPs (Supplementary Fig. 12a-c; Supplementary Datasets 5 and **6**)  Supplementary Dataset 6
Genes (6): BCCIP, CHD4, DMXL2, LRRC1, LRRFIP1, UBL4A

Column: 41467_2023_39203_MOESM9_ESM.xlsx-ASD-related_and_risk-Unnamed_245
Caption: synaptosomal DEPs but not in total DEPs (Supplementary Fig. 12a-c; Supplementary Datasets 5 and **6**)  Supplementary Dataset 6
Genes (6): BLTP3B, CTSH, DNAH10, LTN1, LZTR1, TMEM268

Column: 41467_2023_39203_MOESM9_ESM.xlsx-ASD-related_and_risk-Unnamed_246
Caption: synaptosomal DEPs but not in total DEPs (Supplementary Fig. 12a-c; Supplementary Datasets 5 and **6**)  Supplementary Dataset 6
Genes (6): C2CD2L, DNAH17, LZTS2, MAP3K14, RUFY3, USP5

Column: 41467_2023_39203_MOESM9_ESM.xlsx-ASD-related_and_risk-Unnamed_247
Caption: synaptosomal DEPs but not in total DEPs (Supplementary Fig. 12a-c; Supplementary Datasets 5 and **6**)  Supplementary Dataset 6
Genes (6): ATN1, CAPRIN2, DNAH3, EMP3, MACROD2, MEGF6

Column: 41467_2023_39203_MOESM9_ESM.xlsx-ASD-related_and_risk-Unnamed_248
Caption: synaptosomal DEPs but not in total DEPs (Supplementary Fig. 12a-c; Supplementary Datasets 5 and **6**)  Supplementary Dataset 6
Genes (6): CDR2, DNAJC19, MAGEL2, MEMO1, NINJ1, SASH1

Column: 41467_2023_39203_MOESM9_ESM.xlsx-ASD-related_and_risk-Unnamed_249
Caption: synaptosomal DEPs but not in total DEPs (Supplementary Fig. 12a-c; Supplementary Datasets 5 and **6**)  Supplementary Dataset 6
Genes (6): DNER, MAOA, NOMO1, SLC33A2, SOBP, TRIOBP

Column: 41467_2023_39203_MOESM9_ESM.xlsx-ASD-related_and_risk-Unnamed_250
Caption: synaptosomal DEPs but not in total DEPs (Supplementary Fig. 12a-c; Supplementary Datasets 5 and **6**)  Supplementary Dataset 6
Genes (6): ABCG4, CUL9, DNM1L, MAPK3, MLANA, NES

Column: 41467_2023_39203_MOESM9_ESM.xlsx-ASD-related_and_risk-Unnamed_251
Caption: synaptosomal DEPs but not in total DEPs (Supplementary Fig. 12a-c; Supplementary Datasets 5 and **6**)  Supplementary Dataset 6
Genes (6): DNMT3A, MARK1, MORC3, PDE8B, WASF2, ZNF25

Column: 41467_2023_39203_MOESM9_ESM.xlsx-ASD-related_and_risk-Unnamed_252
Caption: synaptosomal DEPs but not in total DEPs (Supplementary Fig. 12a-c; Supplementary Datasets 5 and **6**)  Supplementary Dataset 6
Genes (6): AK2, DOCK1, LDB2, MBD1, MOV10, WWC1

Column: 41467_2023_39203_MOESM9_ESM.xlsx-ASD-related_and_risk-Unnamed_253
Caption: synaptosomal DEPs but not in total DEPs (Supplementary Fig. 12a-c; Supplementary Datasets 5 and **6**)  Supplementary Dataset 6
Genes (6): DOCK4, HMGXB3, MBD3, MUC21, PALLD, RETREG2

Column: 41467_2023_39203_MOESM9_ESM.xlsx-ASD-related_and_risk-Unnamed_254
Caption: synaptosomal DEPs but not in total DEPs (Supplementary Fig. 12a-c; Supplementary Datasets 5 and **6**)  Supplementary Dataset 6
Genes (6): DOCK8, H2AJ, MBD4, MTMR7, MYH2, UNC5A

Column: 41467_2023_39203_MOESM9_ESM.xlsx-ASD-related_and_risk-Unnamed_255
Caption: synaptosomal DEPs but not in total DEPs (Supplementary Fig. 12a-c; Supplementary Datasets 5 and **6**)  Supplementary Dataset 6
Genes (6): ATL1, DPP10, MBD5, NACC1, PLXNA1, PRDX1

Column: 41467_2023_39203_MOESM9_ESM.xlsx-ASD-related_and_risk-Unnamed_256
Caption: synaptosomal DEPs but not in total DEPs (Supplementary Fig. 12a-c; Supplementary Datasets 5 and **6**)  Supplementary Dataset 6
Genes (6): DPP4, HERC1, MCM4, NAPRT, SCAP, SLC7A2

Column: 41467_2023_39203_MOESM9_ESM.xlsx-ASD-related_and_risk-Unnamed_257
Caption: synaptosomal DEPs but not in total DEPs (Supplementary Fig. 12a-c; Supplementary Datasets 5 and **6**)  Supplementary Dataset 6
Genes (6): DPYD, EIF4G1, MCPH1, MEN1, NDST4, NFKB1

Column: 41467_2023_39203_MOESM9_ESM.xlsx-ASD-related_and_risk-Unnamed_258
Caption: synaptosomal DEPs but not in total DEPs (Supplementary Fig. 12a-c; Supplementary Datasets 5 and **6**)  Supplementary Dataset 6
Genes (6): DPYSL2, GRSF1, MDGA2, NEDD9, RPL18, SLC4A3

Column: 41467_2023_39203_MOESM9_ESM.xlsx-ASD-related_and_risk-Unnamed_259
Caption: synaptosomal DEPs but not in total DEPs (Supplementary Fig. 12a-c; Supplementary Datasets 5 and **6**)  Supplementary Dataset 6
Genes (6): ARHGEF11, DECR1, DPYSL3, MECP2, NFE2L3, PIKFYVE

Column: 41467_2023_39203_MOESM9_ESM.xlsx-ASD-related_and_risk-Unnamed_260
Caption: synaptosomal DEPs but not in total DEPs (Supplementary Fig. 12a-c; Supplementary Datasets 5 and **6**)  Supplementary Dataset 6
Genes (6): APC2, DRD1, LAP3, MED13L, NFKBIL1, OTUB1

Column: 41467_2023_39203_MOESM9_ESM.xlsx-ASD-related_and_risk-Unnamed_261
Caption: synaptosomal DEPs but not in total DEPs (Supplementary Fig. 12a-c; Supplementary Datasets 5 and **6**)  Supplementary Dataset 6
Genes (6): DRD2, FGR, MEF2C, MPHOSPH8, NIN, SPTBN1

Column: 41467_2023_39203_MOESM9_ESM.xlsx-ASD-related_and_risk-Unnamed_262
Caption: synaptosomal DEPs but not in total DEPs (Supplementary Fig. 12a-c; Supplementary Datasets 5 and **6**)  Supplementary Dataset 6
Genes (6): CEND1, CHPT1, DSCAM, HDLBP, MET, NINL

Column: 41467_2023_39203_MOESM9_ESM.xlsx-ASD-related_and_risk-Unnamed_263
Caption: synaptosomal DEPs but not in total DEPs (Supplementary Fig. 12a-c; Supplementary Datasets 5 and **6**)  Supplementary Dataset 6
Genes (6): DST, MFRP, NMT1, OGDHL, STK25, STOX1

Column: 41467_2023_39203_MOESM9_ESM.xlsx-ASD-related_and_risk-Unnamed_264
Caption: synaptosomal DEPs but not in total DEPs (Supplementary Fig. 12a-c; Supplementary Datasets 5 and **6**)  Supplementary Dataset 6
Genes (6): BIRC6, DUSP15, HADHB, MIB1, NUDT17, PPP1R7

Column: 41467_2023_39203_MOESM9_ESM.xlsx-ASD-related_and_risk-Unnamed_265
Caption: synaptosomal DEPs but not in total DEPs (Supplementary Fig. 12a-c; Supplementary Datasets 5 and **6**)  Supplementary Dataset 6
Genes (6): AAK1, ALDH1L1, DVL1, MKX, MRTFB, NXPE4

Column: 41467_2023_39203_MOESM9_ESM.xlsx-ASD-related_and_risk-Unnamed_266
Caption: synaptosomal DEPs but not in total DEPs (Supplementary Fig. 12a-c; Supplementary Datasets 5 and **6**)  Supplementary Dataset 6
Genes (6): DVL3, LRP10, MNT, NPTN, OLFM3, TRAK2

Column: 41467_2023_39203_MOESM9_ESM.xlsx-ASD-related_and_risk-Unnamed_267
Caption: synaptosomal DEPs but not in total DEPs (Supplementary Fig. 12a-c; Supplementary Datasets 5 and **6**)  Supplementary Dataset 6
Genes (5): DYDC1, EPHA4, OR2T10, SLC9A6, ZFP36

Column: 41467_2023_39203_MOESM9_ESM.xlsx-ASD-related_and_risk-Unnamed_268
Caption: synaptosomal DEPs but not in total DEPs (Supplementary Fig. 12a-c; Supplementary Datasets 5 and **6**)  Supplementary Dataset 6
Genes (6): CHD5, DYDC2, MSR1, NDRG4, OR4C11, TAGLN2

Column: 41467_2023_39203_MOESM9_ESM.xlsx-ASD-related_and_risk-Unnamed_269
Caption: synaptosomal DEPs but not in total DEPs (Supplementary Fig. 12a-c; Supplementary Datasets 5 and **6**)  Supplementary Dataset 6
Genes (6): ASH1L, EFR3A, LRIG1, MTF1, NSF, OR52M1

Column: 41467_2023_39203_MOESM9_ESM.xlsx-ASD-related_and_risk-Unnamed_270
Caption: synaptosomal DEPs but not in total DEPs (Supplementary Fig. 12a-c; Supplementary Datasets 5 and **6**)  Supplementary Dataset 6
Genes (6): ABCF2, DLGAP3, EGR2, MTHFR, NTRK2, P2RX5

Column: 41467_2023_39203_MOESM9_ESM.xlsx-ASD-related_and_risk-Unnamed_271
Caption: synaptosomal DEPs but not in total DEPs (Supplementary Fig. 12a-c; Supplementary Datasets 5 and **6**)  Supplementary Dataset 6
Genes (6): ARHGEF2, C11orf87, EIF3G, ENTREP1, MTOR, PARD3B

Column: 41467_2023_39203_MOESM9_ESM.xlsx-ASD-related_and_risk-Unnamed_272
Caption: synaptosomal DEPs but not in total DEPs (Supplementary Fig. 12a-c; Supplementary Datasets 5 and **6**)  Supplementary Dataset 6
Genes (6): AP2M1, EIF4E, MEF2D, MYH4, PAX5, PPP1R14B

Column: 41467_2023_39203_MOESM9_ESM.xlsx-ASD-related_and_risk-Unnamed_273
Caption: synaptosomal DEPs but not in total DEPs (Supplementary Fig. 12a-c; Supplementary Datasets 5 and **6**)  Supplementary Dataset 6
Genes (6): DNAJC6, EIF4EBP2, EPB41L1, MGST1, MYO16, PCDHA13

Column: 41467_2023_39203_MOESM9_ESM.xlsx-ASD-related_and_risk-Unnamed_274
Caption: synaptosomal DEPs but not in total DEPs (Supplementary Fig. 12a-c; Supplementary Datasets 5 and **6**)  Supplementary Dataset 6
Genes (6): ELAVL2, KIF21B, KLF15, MYO9B, PCOLCE, RPRML

Column: 41467_2023_39203_MOESM9_ESM.xlsx-ASD-related_and_risk-Unnamed_275
Caption: synaptosomal DEPs but not in total DEPs (Supplementary Fig. 12a-c; Supplementary Datasets 5 and **6**)  Supplementary Dataset 6
Genes (6): ELAVL3, MAP7D1, MYT1L, PCSK2, RNF26, VANGL2

Column: 41467_2023_39203_MOESM9_ESM.xlsx-ASD-related_and_risk-Unnamed_276
Caption: synaptosomal DEPs but not in total DEPs (Supplementary Fig. 12a-c; Supplementary Datasets 5 and **6**)  Supplementary Dataset 6
Genes (6): CD151, EML1, NAA15, PER2, PHKG2, SIPA1L2

Column: 41467_2023_39203_MOESM9_ESM.xlsx-ASD-related_and_risk-Unnamed_277
Caption: synaptosomal DEPs but not in total DEPs (Supplementary Fig. 12a-c; Supplementary Datasets 5 and **6**)  Supplementary Dataset 6
Genes (6): AKT3, EN2, NAALADL2, PFKFB2, RHPN2, SNCB

Column: 41467_2023_39203_MOESM9_ESM.xlsx-ASD-related_and_risk-Unnamed_278
Caption: synaptosomal DEPs but not in total DEPs (Supplementary Fig. 12a-c; Supplementary Datasets 5 and **6**)  Supplementary Dataset 6
Genes (6): CADPS2, EP400, IPO13, NAV2, PFKL, SUCLG2

Column: 41467_2023_39203_MOESM9_ESM.xlsx-ASD-related_and_risk-Unnamed_279
Caption: synaptosomal DEPs but not in total DEPs (Supplementary Fig. 12a-c; Supplementary Datasets 5 and **6**)  Supplementary Dataset 6
Genes (6): EPC2, HLA-A, NBEA, ORC5, PLCD4, PRRC2C

Column: 41467_2023_39203_MOESM9_ESM.xlsx-ASD-related_and_risk-Unnamed_280
Caption: synaptosomal DEPs but not in total DEPs (Supplementary Fig. 12a-c; Supplementary Datasets 5 and **6**)  Supplementary Dataset 6
Genes (6): ARID1A, EPHA6, GNAI2, NCKAP1, PLEKHO1, PRKAG2

Column: 41467_2023_39203_MOESM9_ESM.xlsx-ASD-related_and_risk-Unnamed_281
Caption: synaptosomal DEPs but not in total DEPs (Supplementary Fig. 12a-c; Supplementary Datasets 5 and **6**)  Supplementary Dataset 6
Genes (6): ACTL6A, EPHB2, NCKAP5, POLRMT, SLC8A2, THY1

Column: 41467_2023_39203_MOESM9_ESM.xlsx-ASD-related_and_risk-Unnamed_282
Caption: synaptosomal DEPs but not in total DEPs (Supplementary Fig. 12a-c; Supplementary Datasets 5 and **6**)  Supplementary Dataset 6
Genes (6): ATP6V1B2, CAMSAP2, EPHB6, IGFBP7, NSMCE3, PRSS38

Column: 41467_2023_39203_MOESM9_ESM.xlsx-ASD-related_and_risk-Unnamed_283
Caption: synaptosomal DEPs but not in total DEPs (Supplementary Fig. 12a-c; Supplementary Datasets 5 and **6**)  Supplementary Dataset 6
Genes (6): ACTL6B, EPPK1, NDUFA5, PSD3, SGIP1, SRGN

Column: 41467_2023_39203_MOESM9_ESM.xlsx-ASD-related_and_risk-Unnamed_284
Caption: synaptosomal DEPs but not in total DEPs (Supplementary Fig. 12a-c; Supplementary Datasets 5 and **6**)  Supplementary Dataset 6
Genes (6): EPS8, FOXO3, NEO1, PSMD12, SMAP2, TMT1A

Column: 41467_2023_39203_MOESM9_ESM.xlsx-ASD-related_and_risk-Unnamed_285
Caption: synaptosomal DEPs but not in total DEPs (Supplementary Fig. 12a-c; Supplementary Datasets 5 and **6**)  Supplementary Dataset 6
Genes (6): ERBB4, IRF2BPL, LIX1, NF1, PTPN13, SYNGR1

Column: 41467_2023_39203_MOESM9_ESM.xlsx-ASD-related_and_risk-Unnamed_286
Caption: synaptosomal DEPs but not in total DEPs (Supplementary Fig. 12a-c; Supplementary Datasets 5 and **6**)  Supplementary Dataset 6
Genes (6): EMSY, GPAM, NFIA, RAB2A, TRO, ZNF423

Column: 41467_2023_39203_MOESM9_ESM.xlsx-ASD-related_and_risk-Unnamed_287
Caption: synaptosomal DEPs but not in total DEPs (Supplementary Fig. 12a-c; Supplementary Datasets 5 and **6**)  Supplementary Dataset 6
Genes (6): ERBIN, GFRA2, IQSEC3, NFIX, RAD21L1, RPN2

Column: 41467_2023_39203_MOESM9_ESM.xlsx-ASD-related_and_risk-Unnamed_288
Caption: synaptosomal DEPs but not in total DEPs (Supplementary Fig. 12a-c; Supplementary Datasets 5 and **6**)  Supplementary Dataset 6
Genes (6): CAMK2G, EGR1, ERG, NINL, RCBTB1, TMX1

Column: 41467_2023_39203_MOESM9_ESM.xlsx-ASD-related_and_risk-Unnamed_289
Caption: synaptosomal DEPs but not in total DEPs (Supplementary Fig. 12a-c; Supplementary Datasets 5 and **6**)  Supplementary Dataset 6
Genes (6): ERMN, MERTK, NIPBL, PFKP, PTK2B, REXO1

Column: 41467_2023_39203_MOESM9_ESM.xlsx-ASD-related_and_risk-Unnamed_290
Caption: synaptosomal DEPs but not in total DEPs (Supplementary Fig. 12a-c; Supplementary Datasets 5 and **6**)  Supplementary Dataset 6
Genes (6): ESRRB, GPI, MAPK8IP1, NLGN1, OAF, RIPPLY1

Column: 41467_2023_39203_MOESM9_ESM.xlsx-ASD-related_and_risk-Unnamed_291
Caption: synaptosomal DEPs but not in total DEPs (Supplementary Fig. 12a-c; Supplementary Datasets 5 and **6**)  Supplementary Dataset 6
Genes (6): DSE, ETFB, KRT222, NLGN3, RNF146, ZMIZ2

Column: 41467_2023_39203_MOESM9_ESM.xlsx-ASD-related_and_risk-Unnamed_292
Caption: synaptosomal DEPs but not in total DEPs (Supplementary Fig. 12a-c; Supplementary Datasets 5 and **6**)  Supplementary Dataset 6
Genes (6): CIT, F13A1, MPP1, NLGN4X, RNF213, SHMT2

Column: 41467_2023_39203_MOESM9_ESM.xlsx-ASD-related_and_risk-Unnamed_293
Caption: synaptosomal DEPs but not in total DEPs (Supplementary Fig. 12a-c; Supplementary Datasets 5 and **6**)  Supplementary Dataset 6
Genes (6): ARHGEF6, GABBR2, KCNIP4, MED13L, NLGN4Y, RPAP1

Column: 41467_2023_39203_MOESM9_ESM.xlsx-ASD-related_and_risk-Unnamed_294
Caption: synaptosomal DEPs but not in total DEPs (Supplementary Fig. 12a-c; Supplementary Datasets 5 and **6**)  Supplementary Dataset 6
Genes (6): GRIN1, LRP1, NOS2, NPAS2, RPS6KA3, SCRG1

Column: 41467_2023_39203_MOESM9_ESM.xlsx-ASD-related_and_risk-Unnamed_295
Caption: synaptosomal DEPs but not in total DEPs (Supplementary Fig. 12a-c; Supplementary Datasets 5 and **6**)  Supplementary Dataset 6
Genes (6): HCN1, IDH3G, NR2F1, PLP1, RUNDC1, TGM2

Column: 41467_2023_39203_MOESM9_ESM.xlsx-ASD-related_and_risk-Unnamed_296
Caption: synaptosomal DEPs but not in total DEPs (Supplementary Fig. 12a-c; Supplementary Datasets 5 and **6**)  Supplementary Dataset 6
Genes (6): FBXO8, IQSEC2, NPM2, NR3C2, PREX1, RUNDC3B

Column: 41467_2023_39203_MOESM9_ESM.xlsx-ASD-related_and_risk-Unnamed_297
Caption: synaptosomal DEPs but not in total DEPs (Supplementary Fig. 12a-c; Supplementary Datasets 5 and **6**)  Supplementary Dataset 6
Genes (6): DEPP1, KCNMA1, NRCAM, PTPRN, S100G, SLC12A5

Column: 41467_2023_39203_MOESM9_ESM.xlsx-ASD-related_and_risk-Unnamed_298
Caption: synaptosomal DEPs but not in total DEPs (Supplementary Fig. 12a-c; Supplementary Datasets 5 and **6**)  Supplementary Dataset 6
Genes (6): CHD6, GOT2, KCNQ2, NRP2, SAT1, SCAMP2

Column: 41467_2023_39203_MOESM9_ESM.xlsx-ASD-related_and_risk-Unnamed_299
Caption: synaptosomal DEPs but not in total DEPs (Supplementary Fig. 12a-c; Supplementary Datasets 5 and **6**)  Supplementary Dataset 6
Genes (6): ALDH9A1, IQSEC2, MACROD2, NRXN1, PTPN3, SCNN1D

Column: 41467_2023_39203_MOESM9_ESM.xlsx-ASD-related_and_risk-Unnamed_300
Caption: synaptosomal DEPs but not in total DEPs (Supplementary Fig. 12a-c; Supplementary Datasets 5 and **6**)  Supplementary Dataset 6
Genes (6): CDH5, MED12, NFYC, NRXN2, SCP2, USP22

Column: 41467_2023_39203_MOESM9_ESM.xlsx-ASD-related_and_risk-Unnamed_301
Caption: synaptosomal DEPs but not in total DEPs (Supplementary Fig. 12a-c; Supplementary Datasets 5 and **6**)  Supplementary Dataset 6
Genes (6): ENTR1, FBN1, NRXN3, SEC61A1, USP9X, VDAC3

Column: 41467_2023_39203_MOESM9_ESM.xlsx-ASD-related_and_risk-Unnamed_302
Caption: synaptosomal DEPs but not in total DEPs (Supplementary Fig. 12a-c; Supplementary Datasets 5 and **6**)  Supplementary Dataset 6
Genes (6): ABTB1, FRMPD4, GRM4, NSD1, PON2, SH2B1

Column: 41467_2023_39203_MOESM9_ESM.xlsx-ASD-related_and_risk-Unnamed_303
Caption: synaptosomal DEPs but not in total DEPs (Supplementary Fig. 12a-c; Supplementary Datasets 5 and **6**)  Supplementary Dataset 6
Genes (6): ATXN1, CYB5B, ELOVL4, GLRA2, NTNG1, SIK3

Column: 41467_2023_39203_MOESM9_ESM.xlsx-ASD-related_and_risk-Unnamed_304
Caption: synaptosomal DEPs but not in total DEPs (Supplementary Fig. 12a-c; Supplementary Datasets 5 and **6**)  Supplementary Dataset 6
Genes (6): CKMT1B, FXYD5, HSD11B1, NTRK1, SLC25A23, SLC25A39

Column: 41467_2023_39203_MOESM9_ESM.xlsx-ASD-related_and_risk-Unnamed_305
Caption: synaptosomal DEPs but not in total DEPs (Supplementary Fig. 12a-c; Supplementary Datasets 5 and **6**)  Supplementary Dataset 6
Genes (6): EML2, HUWE1, MAP3K9, NTRK3, PDK4, SLC25A6

Column: 41467_2023_39203_MOESM9_ESM.xlsx-ASD-related_and_risk-Unnamed_306
Caption: synaptosomal DEPs but not in total DEPs (Supplementary Fig. 12a-c; Supplementary Datasets 5 and **6**)  Supplementary Dataset 6
Genes (6): IL1RAPL1, MMP24, NPC2, NUAK1, PLPP7, SLC38A3

Column: 41467_2023_39203_MOESM9_ESM.xlsx-ASD-related_and_risk-Unnamed_307
Caption: synaptosomal DEPs but not in total DEPs (Supplementary Fig. 12a-c; Supplementary Datasets 5 and **6**)  Supplementary Dataset 6
Genes (6): DPP6, IMMP2L, KDM5C, NUP133, SLC6A8, TRIP6

Column: 41467_2023_39203_MOESM9_ESM.xlsx-ASD-related_and_risk-Unnamed_308
Caption: synaptosomal DEPs but not in total DEPs (Supplementary Fig. 12a-c; Supplementary Datasets 5 and **6**)  Supplementary Dataset 6
Genes (6): ITGB3, KLC1, NQO1, NXPH1, PRSS3, SLC7A7

Column: 41467_2023_39203_MOESM9_ESM.xlsx-ASD-related_and_risk-Unnamed_309
Caption: synaptosomal DEPs but not in total DEPs (Supplementary Fig. 12a-c; Supplementary Datasets 5 and **6**)  Supplementary Dataset 6
Genes (6): KCNQ3, NCALD, OCRL, SMAP2, TGFBR2, THRA
